Source: Rummagene, which extracts columns of genes from supplementary tables. Genes are given as human symbols even where the study used another organism, and not in the table's order.

Genes (274): ACVR1B, AKT1, ALK, ANKRD11, APC, AR, ARAF, ARID1A, ARID1B, ARID2, ARID5B, ASXL1, ASXL2, ATM, ATR, ATRX, AXIN1, AXIN2, AXL, BAP1, BARD1, BBC3, BCL2L11, BCL6, BCOR, BCR, BLM, BMPR1A, BRCA1, BRCA2, BRD4, BRIP1, CARD11, CARNS1, CBFB, CCND2, CCND3, CD276, CD79A, CDC73, CDH1, CDK12, CDK8, CDKN1A, CDKN1B, CDKN2A, CDKN2B, CHD4, CHEK2, CIC, COP1, CREBBP, CTCF, CTLA4, CTNNA1, CUX1, DDR2, DDX41, DICER1, DNAJB1, DNMT1, DNMT3A, DOT1L, E2F3, EED, EGFR, EIF4A2, EIF5A, EMSY, EP300, EPCAM, EPHA5, EPHA7, EPHB1, ERBB2, ERBB3, ERBB4, ERCC2, ERCC4, ERCC5, ERG, ESR1, ETS1, ETV1, ETV5, FANCA, FANCC, FAT1, FBXW7, FGF2, FGF4, FGFR1, FGFR2, FGFR3, FGFR4, FLCN, FLT1, FLT3, FLT4, FOXA1, FOXL2, FUBP1, GATA1, GATA2, GATA3, GATA4, GNAS, GRIN2A, H1-2, H2AC7, H2BC3, H2BC5, H3-3A, H3-4, H3-5, H3C10, H3C2, H3C6, H3C8, HGF, HSD3B1, IDH1, IDH2, IFNGR1, IGF1, IGF1R, IKZF1, INHBA, INPP4B, INSR, IRS2, JAK1, JAK2, JAK3, KAT6A, KDM5A, KDM5C, KDM6A, KDR, KEL, KIT, KLF4, KMT2A, KMT2C, LATS1, LATS2, LRP1B, LZTR1, MALT1, MAP2K2, MAP2K4, MAP3K1, MAP3K13, MAX, MCL1, MDC1, MED12, MEN1, MGA, MLH1, MLLT3, MPL, MSH2, MSH6, MYC, MYCN, NBN, NCOR1, NF1, NF2, NKX2-1, NOTCH1, NOTCH2, NRG1, NSD1, NTRK1, NTRK2, NUP93, PAK1, PAK5, PARP1, PBRM1, PDGFRA, PIK3C3, PIK3CA, PIK3CB, PIK3CD, PIK3CG, PIK3R1, PIK3R2, PIK3R3, PLK2, POLE, PPM1D, PPP2R2A, PRDM1, PRKDC, PRKN, PTCH1, PTEN, PTPN11, PTPRD, PTPRS, PTPRT, RAD21, RAD50, RAD51C, RAD51D, RAD52, RAF1, RANBP2, RARA, RASA1, RB1, RECQL4, RET, RHEB, RHOA, RICTOR, RNF43, ROS1, RPS6KA4, RPTOR, RUNX1, SDHB, SETBP1, SETD2, SF3B1, SH2B3, SH2D1A, SHQ1, SLX4, SMAD2, SMAD3, SMAD4, SMARCA4, SMARCB1, SMO, SOS1, SOX17, SOX2, SOX9, SPEN, SPOP, SPRED1, SPTA1, SRC, SRSF2, STAG2, STAT5B, STK11, SUFU, SYK, TBX3, TCF7L2, TERT, TET1, TET2, TGFBR1, TNFAIP3, TOP2A, TP53, TP63, TRAF7, TSC1, TSC2, TSHR, UPF1, XIAP, XPO1, YES1, ZFHX3, ZNF217, ZRSR2
Column: 13073_2022_1104_MOESM6_ESM.xlsx-HLBC1vs3UC-gene
Caption: HLBCs-1 were more like HER2-negative BCs than HLBCs-2N and HLBCs-2E (0 vs 3 vs **6**)  Additional file 6: Table S4. P-values for mutation distribution comparison between HLBCs and MSKCC Cohorts

Genes (187): ACVR1B, AKT1, ALK, ANKRD11, APC, AR, ARAF, ARID1A, ARID1B, ARID2, ASXL1, ASXL2, ATM, ATR, ATRX, AXIN2, AXL, BARD1, BCL2L11, BCL6, BCOR, BCR, BLM, BMPR1A, BRCA2, BRD4, BRIP1, CARD11, CARNS1, CBFB, CCND3, CDH1, CDK12, CDKN1B, CHD4, CHEK2, CIC, COP1, CREBBP, CTCF, CTNNA1, CUX1, DDR2, DDX41, DICER1, DNMT1, DNMT3A, DOT1L, EED, EGFR, EIF5A, EMSY, EP300, EPHA7, EPHB1, ERBB2, ERBB3, ERCC2, ERCC4, ESR1, ETS1, ETV5, FANCA, FANCC, FAT1, FBXW7, FGF2, FGFR1, FGFR4, FLCN, FLT1, FLT4, FOXA1, FOXL2, FUBP1, GATA1, GATA3, GATA4, GNAS, GRIN2A, H2AC7, H2BC3, H2BC5, H3-3A, HSD3B1, IGF1, IGF1R, INPP4B, INSR, IRS2, JAK1, JAK3, KAT6A, KDM5A, KDM5C, KDM6A, KDR, KEL, KLF4, LATS2, LRP1B, LZTR1, MALT1, MAP2K2, MAP2K4, MAP3K1, MAP3K13, MED12, MEN1, MGA, MLH1, MLLT3, MPL, MSH2, MSH6, MYCN, NBN, NCOR1, NF1, NF2, NOTCH2, NRG1, NSD1, NTRK1, NTRK2, PAK1, PARP1, PIK3C3, PIK3CA, PIK3CD, PIK3R1, PIK3R2, PLK2, POLE, PPP2R2A, PRDM1, PRKDC, PTCH1, PTEN, PTPRD, PTPRS, RAD51C, RAD51D, RAD52, RAF1, RANBP2, RARA, RASA1, RECQL4, RHEB, RHOA, RICTOR, ROS1, RPS6KA4, RUNX1, SDHB, SETBP1, SETD2, SH2B3, SH2D1A, SHQ1, SLX4, SMAD3, SMARCA4, SMO, SPEN, SPTA1, STAG2, STAT5B, STK11, TBX3, TCF7L2, TERT, TET1, TGFBR1, TOP2A, TP53, TRAF7, TSC1, TSC2, TSHR, XIAP, XPO1, YES1, ZFHX3, ZNF217, ZRSR2
Column: 13073_2022_1104_MOESM6_ESM.xlsx-HLBC1vs3MC-gene
Caption: HLBCs-1 were more like HER2-negative BCs than HLBCs-2N and HLBCs-2E (0 vs 3 vs **6**)  Additional file 6: Table S4. P-values for mutation distribution comparison between HLBCs and MSKCC Cohorts

Genes (55): ANKRD11, ARID1B, ATR, ATRX, BARD1, CBFB, CBL, CDH1, CHD2, CHD4, DNASE1, DOT1L, EIF4A2, EP300, FAT1, FGF19, FGF2, FGF5, FLT4, FOXA1, FUBP1, GABRA6, GATA3, GNAS, IGF1R, IL7R, JAK3, KDM6A, MAGI2, MSH2, MSH3, NBN, NCOR1, NF1, NFE2L2, NOTCH3, NOTCH4, PIK3C3, PIK3CA, PIK3R3, PLK2, PTEN, PTPRS, RB1, RIT1, RNF43, RPS6KA4, SLIT2, SMAD2, SMC1A, SOX17, STAG1, STAT5A, TP53, XRCC2
Column: 13073_2022_1104_MOESM6_ESM.xlsx-HLBC2Nvs0MC-gene; 13073_2022_1104_MOESM6_ESM.xlsx-HLBC2Nvs3MC-gene; 13073_2022_1104_MOESM6_ESM.xlsx-HLBC2Nvs3UC-gene
Caption: HLBCs-1 were more like HER2-negative BCs than HLBCs-2N and HLBCs-2E (0 vs 3 vs **6**)  Additional file 6: Table S4. P-values for mutation distribution comparison between HLBCs and MSKCC Cohorts

Genes (160): ACVR1B, AKT1, ALK, ANKRD11, APC, ARAF, ARID1A, ARID1B, ASXL1, ASXL2, ATM, ATR, ATRX, AXL, BARD1, BCL2L11, BCL6, BCOR, BCR, BRCA2, BRD4, BRIP1, CARD11, CARNS1, CBFB, CBL, CCND3, CDH1, CDK12, CHD2, CHD4, COP1, CREBBP, CTCF, CTNNA1, CUX1, DDR2, DDX41, DICER1, DNASE1, DOT1L, EIF4A2, EIF5A, EMSY, EP300, EPHB1, ERBB2, ERBB3, ERCC2, ERCC4, ESR1, ETS1, ETV5, FANCA, FANCC, FAT1, FGF19, FGF2, FGF5, FLCN, FLT1, FLT4, FOXA1, FUBP1, GABRA6, GATA1, GATA3, GATA4, GNAS, GRIN2A, H2AC7, H2BC3, H3-3A, HSD3B1, IGF1, IGF1R, IL7R, IRS2, JAK1, JAK3, KAT6A, KDM5A, KDM6A, KEL, LATS2, LRP1B, LZTR1, MAGI2, MAP2K4, MAP3K1, MAP3K13, MED12, MGA, MLH1, MLLT3, MPL, MSH2, MSH3, MYCN, NBN, NCOR1, NF1, NFE2L2, NOTCH2, NOTCH3, NOTCH4, NRG1, NTRK1, PIK3C3, PIK3CA, PIK3R1, PIK3R3, PLK2, POLE, PPP2R2A, PRKDC, PTEN, PTPRS, RAD51C, RAD51D, RAF1, RANBP2, RB1, RECQL4, RHEB, RICTOR, RIT1, RNF43, ROS1, RPS6KA4, SETBP1, SETD2, SHQ1, SLIT2, SLX4, SMAD2, SMARCA4, SMC1A, SOX17, SPEN, SPTA1, STAG1, STAG2, STAT5A, STAT5B, TBX3, TCF7L2, TET1, TOP2A, TP53, TRAF7, TSC1, TSHR, XIAP, XPO1, XRCC2, YES1, ZFHX3, ZNF217, ZRSR2
Column: 13073_2022_1104_MOESM6_ESM.xlsx-HLBC2NvsHLBC1-gene
Caption: HLBCs-1 were more like HER2-negative BCs than HLBCs-2N and HLBCs-2E (0 vs 3 vs **6**)  Additional file 6: Table S4. P-values for mutation distribution comparison between HLBCs and MSKCC Cohorts

Genes (170): ABL2, ADGRA2, AKT1, AMER1, ANKRD11, APC, ARFRP1, ARID1A, ARID1B, ARID2, ASXL2, ATM, ATR, ATRX, AXL, BAP1, BARD1, BCL2L2, BCOR, BCORL1, BRCA2, BRIP1, BTK, CALR, CASKIN1, CBFB, CBL, CCND3, CDH1, CDKN1A, CDKN2A, CHD2, CHD4, CREBBP, CYLD, DNASE1, DNMT3B, DOT1L, EGFR, EIF4A2, EP300, EPHA7, EPHB1, ERBB2, ERCC2, ESR1, FANCA, FANCC, FANCD2, FANCF, FAT1, FGF19, FGF2, FGF5, FLT3, FLT4, FOXA1, FOXL2, FUBP1, GABRA6, GATA1, GATA3, GNAS, GRIN2A, H3-4, HOXB13, HSP90AA1, IDH2, IGF1R, IKBKE, IL7R, INPP4A, JAK3, KAT6A, KDM5C, KDM6A, KIT, KMT2A, LAMP1, LATS1, LATS2, LRP1B, LZTR1, MAGI2, MAP2K4, MAP3K1, MAP3K4, MGA, MSH2, MSH3, MSH6, MST1R, MYB, MYCN, NBN, NCOR1, NF1, NF2, NFE2L2, NOTCH1, NOTCH3, NOTCH4, NRG1, NUTM1, PAK1, PALB2, PDGFRA, PIK3C3, PIK3CA, PIK3CB, PIK3CD, PIK3R3, PLCG2, PLK2, POLD1, PPARG, PPP2R1A, PRDM1, PREX2, PRKDC, PRKN, PTCH1, PTEN, PTPRS, PTPRT, RANBP2, RASA1, RB1, RECQL4, REL, RICTOR, RIT1, RNF43, ROS1, RPS6KA4, RPS6KB1, RPTOR, RUNX1, RUNX1T1, SDHA, SDHD, SETBP1, SF3B1, SH2B3, SLIT2, SLX4, SMAD2, SMARCA4, SMC1A, SOX17, SPEN, SPOP, STAG1, STAG2, STAT4, STAT5A, TAF1, TBX3, TENT5C, TET1, TFE3, TGFBR2, TMEM127, TP53, TSHR, WT1, XRCC2, YES1, ZFHX3, ZNF217
Column: 13073_2022_1104_MOESM6_ESM.xlsx-HLBC2NvsHLBC2E-gene
Caption: HLBCs-1 were more like HER2-negative BCs than HLBCs-2N and HLBCs-2E (0 vs 3 vs **6**)  Additional file 6: Table S4. P-values for mutation distribution comparison between HLBCs and MSKCC Cohorts

Genes (148): ABL2, ADGRA2, AKT1, AMER1, ANKRD11, APC, ARFRP1, ARID1A, ARID1B, ARID2, ASXL2, ATM, ATR, ATRX, AXL, BAP1, BARD1, BCL2L2, BCOR, BCORL1, BRCA2, BRIP1, BTK, CALR, CASKIN1, CBFB, CCND3, CDH1, CDKN1A, CDKN2A, CHD4, CREBBP, CYLD, DNMT3B, EGFR, EP300, EPHA7, EPHB1, ERBB2, ERCC2, ESR1, FANCA, FANCC, FANCD2, FANCF, FAT1, FGF19, FLT3, FOXL2, GATA1, GATA3, GRIN2A, H3-4, HOXB13, HSP90AA1, IDH2, IGF1R, IKBKE, INPP4A, JAK3, KAT6A, KDM5C, KDM6A, KIT, KMT2A, LAMP1, LATS1, LATS2, LRP1B, LZTR1, MAP2K4, MAP3K1, MAP3K4, MGA, MSH2, MSH3, MSH6, MST1R, MYB, MYCN, NBN, NCOR1, NF1, NF2, NOTCH1, NOTCH3, NOTCH4, NRG1, NUTM1, PAK1, PALB2, PDGFRA, PIK3C3, PIK3CA, PIK3CB, PIK3CD, PIK3R3, PLCG2, PLK2, POLD1, PPARG, PPP2R1A, PRDM1, PREX2, PRKDC, PRKN, PTCH1, PTEN, PTPRS, PTPRT, RANBP2, RASA1, RB1, RECQL4, REL, RICTOR, RIT1, ROS1, RPS6KB1, RPTOR, RUNX1, RUNX1T1, SDHA, SDHD, SETBP1, SF3B1, SH2B3, SLIT2, SLX4, SMARCA4, SOX17, SPEN, SPOP, STAG2, STAT4, TAF1, TBX3, TENT5C, TET1, TFE3, TGFBR2, TMEM127, TP53, TSHR, WT1, YES1, ZFHX3, ZNF217
Column: 13073_2022_1104_MOESM6_ESM.xlsx-HLBC2Evs0UC-gene; 13073_2022_1104_MOESM6_ESM.xlsx-HLBC2Evs3MC-gene
Caption: HLBCs-1 were more like HER2-negative BCs than HLBCs-2N and HLBCs-2E (0 vs 3 vs **6**)  Additional file 6: Table S4. P-values for mutation distribution comparison between HLBCs and MSKCC Cohorts

Genes (144): ABL2, ADGRA2, AKT1, AMER1, ANKRD11, APC, ARFRP1, ARID1A, ARID1B, ARID2, ASXL2, ATM, ATR, ATRX, AXL, BAP1, BARD1, BCL2L2, BCOR, BCORL1, BRCA2, BRIP1, BTK, CALR, CASKIN1, CBFB, CCND2, CDH1, CDKN1A, CDKN2A, CREBBP, CYLD, DNMT3B, EGFR, EP300, EPHA7, EPHB1, ERBB2, ERCC2, ESR1, FANCA, FANCC, FANCD2, FANCF, FAT1, FGF19, FLT3, FOXL2, GATA1, GATA3, GRIN2A, H3-4, HOXB13, HSP90AA1, IDH2, IGF1R, IKBKE, INPP4A, JAK3, KAT6A, KDM5C, KDM6A, KIT, KMT2A, LAMP1, LATS1, LATS2, LRP1B, LZTR1, MAP2K4, MAP3K1, MAP3K4, MGA, MSH2, MSH3, MSH6, MST1R, MYB, MYCN, NBN, NCOR1, NF1, NF2, NOTCH1, NOTCH3, NOTCH4, NRG1, NUTM1, PAK1, PALB2, PDGFRA, PIK3C3, PIK3CA, PIK3CB, PIK3CD, PIK3R3, PLCG2, PLK2, POLD1, PPARG, PPP2R1A, PRDM1, PREX2, PRKN, PTCH1, PTEN, PTPRS, PTPRT, RASA1, RB1, RECQL4, REL, RICTOR, RIT1, ROS1, RPS6KB1, RPTOR, RUNX1, RUNX1T1, SDHA, SDHD, SF3B1, SH2B3, SLIT2, SLX4, SMARCA4, SOX17, SPEN, SPOP, STAG2, STAT4, TAF1, TBX3, TENT5C, TET1, TFE3, TGFBR2, TMEM127, TP53, TSHR, WT1, YES1, ZFHX3, ZNF217
Column: 13073_2022_1104_MOESM6_ESM.xlsx-HLBC2Evs0MC-gene
Caption: HLBCs-1 were more like HER2-negative BCs than HLBCs-2N and HLBCs-2E (0 vs 3 vs **6**)  Additional file 6: Table S4. P-values for mutation distribution comparison between HLBCs and MSKCC Cohorts

Genes (215): ABL2, ACVR1B, ADGRA2, AKT1, ALK, AMER1, ANKRD11, APC, ARAF, ARFRP1, ARID1A, ARID1B, ARID2, ASXL1, ASXL2, ATM, ATR, ATRX, AXL, BAP1, BARD1, BCL2L11, BCL2L2, BCL6, BCOR, BCORL1, BCR, BRCA2, BRD4, BRIP1, BTK, CALR, CARD11, CARNS1, CASKIN1, CBFB, CCND3, CDH1, CDK12, CDKN1A, CDKN2A, CHD4, COP1, CREBBP, CTCF, CTNNA1, CUX1, CYLD, DDR2, DDX41, DICER1, DNMT3B, DOT1L, EGFR, EIF5A, EMSY, EP300, EPHA7, EPHB1, ERBB2, ERBB3, ERCC2, ERCC4, ESR1, ETS1, ETV5, FANCA, FANCC, FANCD2, FANCF, FAT1, FGF19, FGF2, FLCN, FLT1, FLT3, FOXA1, FOXL2, FUBP1, GATA1, GATA3, GATA4, GNAS, GRIN2A, H2AC7, H2BC3, H3-3A, H3-4, HOXB13, HSD3B1, HSP90AA1, IDH2, IGF1, IGF1R, IKBKE, INPP4A, IRS2, JAK1, JAK3, KAT6A, KDM5A, KDM5C, KDM6A, KEL, KIT, KMT2A, LAMP1, LATS1, LATS2, LRP1B, LZTR1, MAP2K4, MAP3K1, MAP3K13, MAP3K4, MED12, MGA, MLH1, MLLT3, MPL, MSH2, MSH3, MSH6, MST1R, MYB, MYCN, NBN, NCOR1, NF1, NF2, NOTCH1, NOTCH2, NOTCH3, NOTCH4, NRG1, NTRK1, NUTM1, PAK1, PALB2, PDGFRA, PIK3C3, PIK3CA, PIK3CB, PIK3CD, PIK3R1, PIK3R3, PLCG2, PLK2, POLD1, POLE, PPARG, PPP2R1A, PPP2R2A, PRDM1, PREX2, PRKDC, PRKN, PTCH1, PTEN, PTPRS, PTPRT, RAD51C, RAD51D, RAF1, RANBP2, RASA1, RB1, RECQL4, REL, RHEB, RICTOR, RIT1, ROS1, RPS6KA4, RPS6KB1, RPTOR, RUNX1, RUNX1T1, SDHA, SDHD, SETBP1, SETD2, SF3B1, SH2B3, SHQ1, SLIT2, SLX4, SMARCA4, SOX17, SPEN, SPOP, SPTA1, STAG2, STAT4, STAT5B, TAF1, TBX3, TCF7L2, TENT5C, TET1, TFE3, TGFBR2, TMEM127, TOP2A, TP53, TRAF7, TSC1, TSHR, WT1, XIAP, XPO1, YES1, ZFHX3, ZNF217, ZRSR2
Column: 13073_2022_1104_MOESM6_ESM.xlsx-HLBC2EvsHLBC1-gene
Caption: HLBCs-1 were more like HER2-negative BCs than HLBCs-2N and HLBCs-2E (0 vs 3 vs **6**)  Additional file 6: Table S4. P-values for mutation distribution comparison between HLBCs and MSKCC Cohorts

Genes (147): ABL2, ADGRA2, AKT1, AMER1, ANKRD11, APC, ARFRP1, ARID1A, ARID1B, ARID2, ASXL2, ATM, ATR, ATRX, AXL, BAP1, BARD1, BCL2L2, BCOR, BCORL1, BRCA2, BRIP1, BTK, CALR, CASKIN1, CBFB, CCND3, CDH1, CDKN1A, CDKN2A, CHD4, CREBBP, CYLD, DNMT3B, EGFR, EP300, EPHA7, EPHB1, ERBB2, ERCC2, ESR1, FANCA, FANCC, FANCD2, FANCF, FAT1, FGF19, FLT3, FOXL2, GATA1, GATA3, GRIN2A, H3-4, HOXB13, HSP90AA1, IDH2, IGF1R, IKBKE, INPP4A, JAK3, KAT6A, KDM5C, KDM6A, KIT, KMT2A, LAMP1, LATS1, LATS2, LRP1B, LZTR1, MAP2K4, MAP3K1, MAP3K4, MGA, MSH2, MSH3, MSH6, MST1R, MYB, MYCN, NBN, NCOR1, NF1, NF2, NOTCH1, NOTCH3, NOTCH4, NRG1, NUTM1, PAK1, PALB2, PDGFRA, PIK3C3, PIK3CA, PIK3CB, PIK3CD, PIK3R3, PLCG2, PLK2, POLD1, PPARG, PPP2R1A, PRDM1, PREX2, PRKN, PTCH1, PTEN, PTPRS, PTPRT, RANBP2, RASA1, RB1, RECQL4, REL, RICTOR, RIT1, ROS1, RPS6KB1, RPTOR, RUNX1, RUNX1T1, SDHA, SDHD, SETBP1, SF3B1, SH2B3, SLIT2, SLX4, SMARCA4, SOX17, SPEN, SPOP, STAG2, STAT4, TAF1, TBX3, TENT5C, TET1, TFE3, TGFBR2, TMEM127, TP53, TSHR, WT1, YES1, ZFHX3, ZNF217
Column: 13073_2022_1104_MOESM6_ESM.xlsx-HLBC2Evs3UC-gene
Caption: HLBCs-1 were more like HER2-negative BCs than HLBCs-2N and HLBCs-2E (0 vs 3 vs **6**)  Additional file 6: Table S4. P-values for mutation distribution comparison between HLBCs and MSKCC Cohorts

Genes (191): ABL2, ACVR1B, AKT1, ALK, AMER1, ANKRD11, APC, ARAF, ARID1A, ASXL1, ASXL2, ATM, ATR, ATRX, AXL, BARD1, BCL2L11, BCOR, BCORL1, BCR, BRCA2, BRD4, BRIP1, BTK, CARD11, CBFB, CBL, CDH1, CDK12, CDKN1A, CHD2, CHD4, COP1, CREBBP, CTCF, CTNNA1, CUX1, CYLD, DDR2, DICER1, DNMT3B, DOT1L, EGFR, EMSY, EP300, EPHA7, EPHB1, ERBB3, ERCC4, ESR1, ETS1, ETV5, FANCA, FANCC, FANCD2, FANCF, FAT1, FGF19, FGF2, FGF5, FLCN, FLT1, FLT3, FLT4, FUBP1, GABRA6, GATA1, GATA3, GNAS, GRIN2A, H3-4, HSD3B1, HSP90AA1, IDH2, IGF1, IGF1R, IKBKE, IL7R, INPP4A, IRS2, JAK1, JAK3, KAT6A, KDM5A, KDM6A, KEL, KIT, KMT2A, LAMP1, LATS1, LATS2, LRP1B, LZTR1, MAGI2, MAP2K4, MAP3K1, MAP3K13, MAP3K4, MED12, MGA, MLLT3, MPL, MSH2, MSH3, MST1R, MYB, NBN, NCOR1, NF1, NF2, NFE2L2, NOTCH1, NOTCH2, NOTCH3, NOTCH4, NRG1, NTRK1, NUTM1, PAK1, PALB2, PDGFRA, PIK3C3, PIK3CA, PIK3CB, PIK3CD, PIK3R1, PLCG2, PLK2, POLE, PPARG, PPP2R2A, PRDM1, PREX2, PRKDC, PRKN, PTCH1, PTEN, PTPRS, PTPRT, RAD51C, RAF1, RANBP2, RASA1, RB1, REL, RHEB, RICTOR, RIT1, RNF43, ROS1, RPS6KB1, RPTOR, RUNX1T1, SDHD, SETBP1, SETD2, SF3B1, SH2B3, SHQ1, SLIT2, SLX4, SMAD2, SMARCA4, SMC1A, SOX17, SPEN, SPOP, SPTA1, STAG1, STAG2, STAT4, STAT5A, STAT5B, TAF1, TBX3, TCF7L2, TENT5C, TET1, TFE3, TGFBR2, TMEM127, TOP2A, TP53, TRAF7, TSC1, TSHR, XIAP, XPO1, XRCC2, YES1, ZFHX3
Column: 13073_2022_1104_MOESM10_ESM.xlsx-Supplementary_Table_S5-Unnamed_12
Caption: druggable [14–16]. We identified 76 SNVs with available OncoKB/ESCAT level of evidence (LoE) from **10**  Additional file 10: Table S8. OncoKB/ESCAT annotation for all detected variants

Genes (223): ABL2, ACVR1B, ADGRA2, AKT1, ALK, AMER1, ANKRD11, APC, ARAF, ARFRP1, ARID1A, ASXL1, ASXL2, ATM, ATR, ATRX, AXL, BAP1, BARD1, BCL2L11, BCL2L2, BCL6, BCOR, BCORL1, BCR, BRCA2, BRD4, BRIP1, BTK, CALR, CARD11, CBFB, CBL, CCND3, CDH1, CDK12, CDKN1A, CDKN2A, CHD2, CHD4, COP1, CREBBP, CTCF, CTNNA1, CUX1, CYLD, DDR2, DDX41, DICER1, DNMT3B, DOT1L, EGFR, EIF4A2, EMSY, EP300, EPHA7, EPHB1, ERBB2, ERBB3, ERCC2, ERCC4, ESR1, ETS1, ETV5, FANCA, FANCC, FANCD2, FANCF, FAT1, FGF19, FGF2, FGF5, FLCN, FLT1, FLT3, FLT4, FOXA1, FOXL2, FUBP1, GABRA6, GATA1, GATA3, GATA4, GNAS, GPS2, GRIN2A, H3-3A, H3-4, H3C3, H3C4, HOXB13, HSD3B1, HSP90AA1, IDH2, IGF1R, IKBKE, IL7R, INPP4A, IRS2, JAK1, JAK3, KAT6A, KDM5A, KDM5C, KDM6A, KEL, KIT, KMT2A, LAMP1, LATS1, LATS2, LRP1B, LZTR1, MAGI2, MAP2K4, MAP3K1, MAP3K13, MAP3K4, MED12, MGA, MLH1, MLLT3, MPL, MSH2, MSH3, MSH6, MST1R, MYB, MYCN, NBN, NCOR1, NF1, NF2, NFE2L2, NOTCH1, NOTCH2, NOTCH3, NOTCH4, NRG1, NTRK1, NUTM1, PAK1, PALB2, PDGFRA, PIK3C3, PIK3CA, PIK3CB, PIK3CD, PIK3R1, PIK3R3, PLCG2, PLK2, POLD1, POLE, PPARG, PPP2R1A, PPP2R2A, PRDM1, PREX2, PRKN, PTCH1, PTEN, PTPRS, PTPRT, RAD51C, RAD51D, RAF1, RANBP2, RASA1, RB1, RECQL4, REL, RICTOR, RIT1, RNF43, ROS1, RPS6KA4, RPS6KB1, RPS6KB2, RPTOR, RUNX1, RUNX1T1, SDHA, SDHD, SETBP1, SETD2, SF3B1, SH2B3, SHQ1, SLIT2, SLX4, SMAD2, SMARCA4, SMC1A, SOX17, SPEN, SPOP, SPTA1, STAG1, STAG2, STAT4, STAT5A, STAT5B, TAF1, TBX3, TCF7L2, TENT5C, TET1, TFE3, TGFBR2, TMEM127, TOP2A, TP53, TRAF7, TSC1, TSHR, WT1, XIAP, XPO1, XRCC2, YES1, ZFHX3, ZNF217
Column: 13073_2022_1104_MOESM10_ESM.xlsx-Supplementary_Table_S5-Unnamed_13
Caption: druggable [14–16]. We identified 76 SNVs with available OncoKB/ESCAT level of evidence (LoE) from **10**  Additional file 10: Table S8. OncoKB/ESCAT annotation for all detected variants

Genes (10): ATM, BARD1, BRCA1, BRCA2, CHEK2, MLH1, MSH2, NF1, PALB2, TP53
Column: 13073_2022_1104_MOESM5_ESM.xlsx-Foglio1-Unnamed_1
Caption: The most frequently mutated genes were PIK3CA (31/89, 33%), GATA3 (18/99, 18%), TP**5**  Additional file 5: Table S3. Germline variants in the HLBC-FPO Cohorts (Pathogenic and VUS)

Genes (12): BCOR, BRD4, CBFB, CBL, DNMT3B, ESR1, IL7R, MAP2K4, NBN, SLX4, SPEN, TP53
Column: 13073_2022_1104_MOESM8_ESM.xlsx-Foglio1-Unnamed_8
Caption: 0.01, Bonferroni correction of the chi-square test; Additional file 4: Fig. S2C; Additional file **8**  Additional file 8: Table S6. Variant pathogenicity annotation of the differentially mutated genes

Paper: PMC9426037 (part 2 of 2)
